Source: Rummagene, which extracts columns of genes from supplementary tables. Genes are given as human symbols even where the study used another organism, and not in the table's order.

Genes (100): HPCA, SLC2A1, FCN3, PLOD1, B3GALT6, DDOST, C1QC, PTPRF, SZT2, DHDDS, ZMPSTE24, PAX7, MPL, LCK, CCDC28B, ALPL, ST3GAL3, MAD2L2, PPT1, MTOR, SLC30A2, MFSD2A, RSPO1, EPB41, SLC9A1, RPL11, PLEKHG5, PADI4, PARK7, NPPA, GABRD, MECR, NMNAT1, GALE, PIGV, SDHB, KCNQ4, ALDH4A1, ATAD3A, NPHP4, CSF3R, ESPN, H6PD, FUCA1, EPHB2, PEX10, GNB1, CLDN19, ARID1A, HSPG2, RERE, TRIT1, CTRC, PADI3, YARS1, ERMAP, AHDC1, LDLRAP1, CLCNKA, C1QA, MFN2, PLA2G5, NR0B2, GRHL3, CLCNKB, SLC45A1, KIF1B, KDM1A, DVL1, PIK3CD, UBIAD1, TARDBP, HMGCL, ATP13A2, CDC42, TNFRSF4, C1QB, PEX14, SKI, SDC3, EPHA2, AGRN, GJB3, PINK1, PER3, WNT4, SNIP1, PADI6, ECE1, COL8A2, CAMTA1, PRDM16, TP73, MTHFR, MASP2, ISG15, GJB4, AK2, COL9A2, PLA2G2A
Column: 12967_2024_5468_MOESM1_ESM.xlsx-Sheet1-4094_morbid_genes_corresponding_to_human_genetic_diseases_in_OMIM_database_includedd_in_our_study

Genes (99): PTPN22, ROR1, FCGR1A, TBX15, DPYD, GJA5, NFIA, ATP1A1, DBT, COL11A1, TOE1, HFM1, LRP8, C8A, MMACHC, SLC35A3, PRPF3, DAB1, AMPD1, KCND3, STIL, GCLM, SLC35D1, HSD3B2, SASS6, GPR88, GFI1, VPS45, DRAM2, PEX11B, EIF2B3, TAL1, UROD, IL23R, NOTCH2, ALX3, ABCA4, TACSTD2, C8B, BCL10, RPL5, ANGPTL3, TSHB, DNAJC6, TAF13, SORT1, RPE65, PRDX1, DOCK7, FOXD3, LEPR, RBM8A, SLC6A17, SCP2, AGL, ABCD3, CTH, ELAVL4, NRAS, BSND, ACADM, ALG14, GPSM2, DHCR24, SLC16A1, TNNI3K, HMGCS2, AMPD2, MUTYH, SLC25A24, PTCH2, FOXE3, LRIG2, RBM15, ZNF644, RAD54L, NEXN, SF3B4, BRDT, KCNA2, GNAI3, CASQ2, GNAT2, GJA8, NGF, POMGNT1, CPT2, SLC6A9, CDC14A, PCSK9, VANGL1, AP4B1, PGM1, PHGDH, WARS2, GLMN, ALG6, FAAH, IGSF3
Column: 12967_2024_5468_MOESM1_ESM.xlsx-Sheet1-Unnamed_1

Genes (99): TNFSF4, SDHC, FLG, CD244, TBX19, MSTO1, SERPINC1, PBX1, IL6R, ADAMTSL4, PEX19, RPS27, XPR1, HMCN1, APOA2, MUC1, APCS, CDC73, PMVK, ATP1B1, NPHS2, NCSTN, PRCC, TARS2, RGS5, FCGR3A, GORAB, SPTA1, PSMB4, CASQ1, ECM1, CFHR1, CHRNB2, MPZ, FCGR2A, LMNA, CD247, PTPRC, DPM3, PLA2G4A, HAX1, FMO3, POGZ, TPM3, CFHR5, NCF2, VANGL2, RFX5, COPA, F13B, GATAD2B, FLAD1, PIGC, CFHR3, TMCO1, CTSK, PIGM, PKLR, TCHH, LAMC2, NDUFS2, PRRX1, ZNF687, F5, DARS2, FCGR2B, USF1, ABL2, NTRK1, RIT1, RORC, KCNT2, KCNJ10, DCAF8, YY1AP1, TOR1AIP1, TSEN15, CFH, ARHGEF2, SEMA4A, ADAR, LHX4, CRB1, GBA1, ASH1L, FDPS, MYOC, PRG4, DDR2, GLUL, FCGR3B, SLC19A2, ATF6, RNASEL, ASPM, PPOX, ATP1A2, ADCY10, FASLG
Column: 12967_2024_5468_MOESM1_ESM.xlsx-Sheet1-Unnamed_2

Genes (100): EIF2B4, KISS1, POMC, MTR, FLVCR1, ACTA1, RPS7, DISC1, CD46, FMN2, OTOF, RAB3GAP2, IL10, CHRM3, IFT172, CACNA1S, SDCCAG8, LYST, PKP1, IRF2BP2, ADCY3, PYCR2, ZNF513, RNASEH1, FH, ADAM17, HADHA, NLRP3, APOB, HADHB, EPHX1, CHIT1, COLEC11, KDM5B, LPIN1, KCNK3, IRF6, DDX59, ARV1, ODC1, NEK2, TGFB2, AKT3, MATN3, TLR5, WDR35, GJC2, KLF11, PSEN2, B3GALNT2, TPO, KIDINS220, HNRNPU, CR2, CHI3L1, EGLN1, PTPN14, KCNH1, ACTN2, KIF14, GNPAT, SYT2, MYCN, DSTYK, CAD, TBCE, MYT1L, LBR, HSD11B1, SLC30A10, CNTN2, MPV17, SYT14, WDR26, AGT, CD55, REN, PPP1R15B, RD3, KHK, GREM2, SOX11, IARS2, PPP1CB, TNNT2, PXDN, LAMB3, COG2, NBAS, USH2A, UBE2T, SNRPE, GCKR, RYR2, CENPF, EDARADD, ASXL2, CR1, AGBL5, DNMT3A
Column: 12967_2024_5468_MOESM1_ESM.xlsx-Sheet1-Unnamed_3

Genes (99): REEP1, MERTK, SUCLG1, MSH2, SFTPB, LHCGR, SLC3A1, EIF2AK3, FBXO11, ANTXR1, FIGLA, TIA1, CKAP2L, NLRC4, SRD5A2, ELMOD3, LIMS2, BCL11A, FAM161A, CYP1B1, GLI2, BIN1, CALM2, STAMBP, XDH, VWA3B, ZAP70, ATP6V1B1, PEX13, RPIA, MCEE, ABCG5, FANCL, CYP26B1, DGUOK, TMEM127, HAAO, CRIPT, EPCAM, NCAPH, EHBP1, ALMS1, TUBA3D, PAX8, GYPC, TTC7A, CNGA3, NFU1, DYSF, CD8A, POLR1A, EFEMP1, STEAP3, CNNM4, NRXN1, IL1RN, CCDC88A, PROC, EPAS1, EDAR, LCT, NPHP1, BOLA3, ACTG2, SLC1A4, CD207, MCFD2, PREPL, CFC1, LIPT1, PNPT1, GFPT1, LMAN2L, DYNC2LI1, SPR, DCTN1, VMA22, SNRNP200, MOGS, SOS1, RANBP2, HTRA2, ST3GAL5, TPRKB, GGCX, ADRA2B, HS6ST1, SPAST, ERCC3, MSH6, SIX3, BUB1, IL1B, FSHR, ALK, RAB3GAP1, SLC5A7, ABCG8, LRPPRC
Column: 12967_2024_5468_MOESM1_ESM.xlsx-Sheet1-Unnamed_4

Genes (100): CASP10, STAT1, DCAF17, MBD5, TTN, FN1, SCN9A, OBSL1, FASTKD2, ABCB6, GCG, ZEB2, SATB2, CTLA4, CRYGD, SMARCAL1, UNC80, PAX3, GPD2, PGAP1, AP1S3, COL5A2, HSPD1, BMPR2, IHH, ICOS, ACVR1, IDH1, CASP8, HOXD13, PNKD, NHEJ1, ABCB11, HECW2, ALS2, CACNB4, CYP27A1, DNAJB2, NFE2L2, CDCA7, PRKRA, SCN2A, DARS1, STAT4, WNT10A, SPEG, WIPF1, CXCR1, ERBB4, CHN1, HOXD10, CHRNA1, MMADHC, TUBA4A, BARD1, SLC25A12, CREB1, SLC40A1, KYNU, SLC11A1, CXCR4, CERKL, ITGB6, GAD1, PDE11A, COL3A1, SCN3A, SF3B1, MSTN, DES, HIBCH, NEB, CUL3, ITGA6, TTC21B, VIL1, CPS1, MARS2, SUMO1, GMPPA, HNMT, IFIH1, NDUFB3, NEUROD1, PIKFYVE, SCN1A, LRP2, NDUFS1, FRZB, BCS1L, ATIC, MRPL44, CRYGC, ABCA12, BBS5, CRYGB, CRYBA2, GALNT3, MCM6, AGPS
Column: 12967_2024_5468_MOESM1_ESM.xlsx-Sheet1-Unnamed_5

Genes (100): NDUFAF3, LARS2, ECEL1, SCN10A, BRPF1, TWIST2, CRBN, ARMC9, CCR5, CAPN10, CTNNB1, MLPH, IRS1, AGXT, SAG, SYN2, ITPR1, MLH1, SP110, SLC25A38, D2HGDH, CAV3, CIDEC, SLC25A20, COLQ, SUMF1, DIS3L2, PLCD1, PPARG, TM4SF20, STT3B, LZTFL1, CRELD1, TREX1, GIGYF2, ANO10, GLB1, UGT1A1, COL4A4, IFT54, VHL, TMIE, ATP2B2, SLC19A3, IMPDH2, ATG16L1, COL4A3, CHRNG, PER2, TMEM43, GHRL, RPSA, CHRND, FYCO1, DAZL, KIF1A, SCN11A, MTMR14, TRIP12, ACVR2B, JAGN1, SETD2, SETD5, GPD1L, THRB, SLC6A1, SLC6A20, BTD, XPC, TRNT1, MFF, PDE6D, RAF1, TGFBR2, RPL15, DHX30, SCN5A, CCR2, CX3CR1, MYL3, MYD88, NGLY1, PDCD1, COL7A1, QRICH1, CRIPTO, PTH1R, COL6A3, IL17RC, RARB, WNT7A, OGG1, TSEN2, CRTAP, NBEAL2, KCNJ13, NDUFA10, FANCD2, DLEC1, ABHD5
Column: 12967_2024_5468_MOESM1_ESM.xlsx-Sheet1-Unnamed_6

Genes (99): SLC25A26, SLC9A9, RHO, ACY1, TBC1D23, KLHDC8B, TRAIP, MRPS22, PLOD2, CNBP, NPHP3, PROS1, ILDR1, CACNA1D, LAMB2, SEC61A1, ACOX2, KALRN, PRKCD, ARL13B, ATP6V1A, DRD3, APPL1, RFT1, CSTA, MITF, ZMYND10, MYLK, COPB2, KY, WNT5A, CASR, AMT, CPOX, GMPPB, HESX1, FOXL2, PROK2, IL17RD, RASSF1, RAB7A, SLCO2A1, HPS3, IQCB1, ATP2C1, ADCY5, AGTR1, DAG1, GNAI2, BFSP2, GPX1, HYAL1, IFT57, ROBO2, ITIH4, TF, GYG1, MCM2, ZBTB20, DNASE1L3, STAG1, FOXP1, DZIP1L, MST1R, LMOD3, IFT122, GNAT1, PDHB, IMPG2, CEP63, ATR, SLC49A4, CD96, GP9, ARL6, ATXN7, UBA5, CHMP2B, GATA2, DNAH1, MRPL3, MAPKAPK3, UMPS, ZIC1, TNNC1, UROC1, ZNF148, TFG, TRH, FLNB, TKT, BAP1, GLYCTK, ACAD9, GBE1, CISH, PCCB, POU1F1, HGD
Column: 12967_2024_5468_MOESM1_ESM.xlsx-Sheet1-Unnamed_7

Genes (99): CLDN1, ASPNAT, SLC33A1, ADIPOQ, IGF2BP2, RPL35A, QDPR, PDCD10, ADD1, HRG, TFRC, PLD1, DNAJC19, KNG1, EVC, SI, GABRA2, RBPJ, SLC2A2, MECOM, RAB28, CLRN1, RNF212, PDE6B, PHOX2B, SLC30A9, WFS1, GUF1, CCDC39, LIAS, SLC34A2, PROM1, GNB4, SPATA16, PCYT1A, SOX2, TNIK, FGF12, IFT80, GHSR, RNF168, CTBP1, CP, B3GALNT1, SERPINI1, PIK3CA, MLF1, ZNF141, P2RY12, TP63, EIF4G1, BCL6, GRXCR1, DVL3, CLDN16, OPA1, KLHL24, LIPH, GABRB1, TBL1XR1, SLC7A14, GFM1, LRPAP1, DYNLT2B, CC2D2A, PIGG, FGFR3, MSX1, BCHE, TLR1, EIF2B5, UCHL1, ADRA2C, DOK7, CPLX1, EVC2, WDR19, SLC26A1, MASP1, TAPT1, SOD3, CCDC50, MCCC1, CRYGS, CLCN2, SLC2A9, AHSG, THPO, HMX1, LPP, SEPSECS, ALG3, EHHADH, HTT, IDUA, MME, DRD5, NKX3-2, SH3BP2
Column: 12967_2024_5468_MOESM1_ESM.xlsx-Sheet1-Unnamed_8

Genes (100): MANBA, TRIM2, CEP135, ANTXR2, BMPR1B, SEC24D, RAP1GDS1, SPINK2, ANXA5, KIT, ABCG2, LRBA, SNCA, NFKB1, EDNRA, DSPP, GLRB, COQ2, TMEM165, TECRL, ALB, PPM1K, FRAS1, CFI, AMTN, WDFY3, BLTP1, TRPC3, BBS7, AFG2A, IGFBP7, TDO2, ADH1C, MFSD8, SLC39A8, TBCK, INTU, EIF4E, TACR3, BBS12, PRSS12, TLR2, RAB33B, IL21, PITX2, SMARCAD1, AFP, PRDM8, AIMP1, LEF1, ANK2, HADH, SRP72, SRD5A3, MYOZ2, MUC7, CORIN, FGG, SGCB, EGF, LRIT3, PPP3CA, UGT2B17, PDGFRA, AMBN, FAT4, FGF5, PPA2, CYP2U1, COL25A1, GNRHR, TET2, PKD2, GYPB, KDR, NAA15, LARP7, PIGY, ENAM, PRDM5, SLC4A4, FGA, FGB, MMAA, GYPA, MTTP, DMP1, CNGA1, ADH1B, MAB21L2, REST, UCP1, CHIC2, CENPE, NR3C2, SCARB2, CISD2, LRAT, PLK4, GRID2
Column: 12967_2024_5468_MOESM1_ESM.xlsx-Sheet1-Unnamed_9

Genes (100): MOCS2, SMN1, TERT, NDUFAF2, ERCC8, PALLD, MCC, PIK3R1, CERT1, HSD17B4, ALDH7A1, AP3B1, DNAJC21, C6, SLC9A3, SDHA, F11, MSH3, CWC27, HTR1A, CAST, TRIO, DHFR, SLC45A2, LMNB1, IL7R, PRDM6, NEK1, MCCC2, AGA, VEGFC, NR2F1, ETFDH, HEXB, XRCC4, CYP4V2, SLC25A4, DNAH5, TLR3, NNT, HCN1, HSPB3, SKIC3, MAP3K1, UFSP2, PDE4D, KIF2A, CARTPT, HPGD, ANKH, PRLR, IL31RA, LIFR, NDUFS6, FBN2, SLC1A3, GHR, PCSK1, SMN2, ZSWIM6, AGXT2, MARVELD2, VCAN, RPS23, NPR3, SLC25A46, OXCT1, ARSB, DMGDH, TLL1, LOX, SLC6A19, OSMR, WDR36, ITGA2, MEF2C, TRIM36, MTRR, CCNO, NIPBL, PDE8B, HINT1, NUP155, C7, RASA1, FGF10, TRIP13, NSUN2, NDUFS4, CCT5, HMGCR, CEP120, GDNF, CHD1, AMACR, C9, APC, SLC6A3, MEGF10, KLKB1
Column: 12967_2024_5468_MOESM1_ESM.xlsx-Sheet1-Unnamed_10

Genes (100): PHYKPL, NQO2, SPINK5, TCOF1, NDST1, MYOT, LARS1, RPS14, SLC34A1, ADRB2, ADAMTS2, GRXCR2, NPM1, HBEGF, SNCB, NSD1, AFF4, PROP1, SPRY4, SH3TC2, KCNMB1, FOXC1, REEP2, IRGM, WWC1, GLRA1, TUBB2A, TUBB2B, PPP2R2B, RARS1, SCGB3A2, GABRB2, PDGFRB, STING1, SGCD, DOCK2, FARS2, GRM6, PCDH12, RIPK1, GM2A, SLC22A4, F12, MSX2, FGFR4, SH3PXD2B, HMMR, DIAPH1, GABRA1, LTC4S, P4HA2, B4GALT7, HARS1, MATR3, UBE2B, LYRM7, FAT2, SPINK1, FLT4, PITX1, GABRG2, ITK, SLC36A2, NR3C1, SERPINB6, PDLIM4, IL12B, GDF9, CAMK2A, PDE6A, ACSL6, POU4F3, RAD50, PURA, CSF1R, SQSTM1, ARHGAP26, IRF4, SAR1B, SPARC, TGFBI, HSPA9, IRF1, DDX41, IL13, SIL1, PPARGC1B, UQCRQ, CTNNA1, FOXI1, NHP2, NIPAL4, SLC26A2, HARS2, KLHL3, FBXO38, NKX2-5, SLC22A5, NDUFA2, LYRM4
Column: 12967_2024_5468_MOESM1_ESM.xlsx-Sheet1-Unnamed_11

Genes (100): PPP2R5D, EYS, FKBP5, C4A, GTPBP2, OR2J3, SKIC2, SLC17A5, ELOVL5, CDSN, EFHC1, COL9A1, GCM2, POLR1C, CYP21A2, TPMT, VARS1, ATXN1, PSMB9, GUCA1A, MTO1, CNPY3, CLIC5, DCDC2, LHFPL5, PLA2G7, C4B, NFKBIL1, POLH, DST, AARS2, MYO6, SYNGAP1, FANCE, TFAP2B, NEU1, MOCS1, C2, HMGA1, TULP1, LMBRD1, VARS2, PKHD1, TNF, SLC44A4, NHLRC1, LCA5, TAPBP, TAP2, TNXB, TAP1, COL11A2, COL12A1, GCNT2, DTNBP1, ALDH5A1, PSMB8, LEMD2, LTA, RAB23, KCNQ5, MMUT, NCR3, ZFP57, PHIP, TBC1D7, DSP, VEGFA, RHAG, SLC26A8, RUNX2, EDN1, CFB, IL17F, CD2AP, DEK, GNMT, RSPH9, BTNL2, TUBB, F13A1, MAK, PEX6, TREM2, HFE, PRPH2, IMPG1, H1-4, TFAP2A, RPS10, RIMS1, CUL7, MSH5, PNPLA1, MOG, CILK1, SLC17A3, GCLC, GMNN, GUCA1B
Column: 12967_2024_5468_MOESM1_ESM.xlsx-Sheet1-Unnamed_12

Genes (100): MAD1L1, PLN, FAM20C, GTF2H5, REPS1, ATG5, BCKDHB, MRAP2, GRM1, CD164, HYCC1, MAP3K7, FIG4, TWIST1, GRIK2, THBS2, ARG1, SOBP, RFX6, PDE10A, PEX7, SERAC1, HACE1, FBXL4, PGM3, PLG, ACAT2, MED23, AHI1, CEP43, NUS1, RNF216, GLCCI1, RMND1, SMOC2, RTN4IP1, HIVEP2, RARS2, HOXA1, GJA1, TBX18, LFNG, ACTB, VNN1, AIMP2, SNX10, PDSS2, SIM1, EYA4, ZBTB24, MCM9, CCN6, DNAH11, RAC1, TRAF3IP2, SUMO4, TRDN, CITED2, LAMA4, OSTM1, RIPPLY2, IFNGR1, ARID1B, CYCS, IGF2R, SLC35A1, TNFAIP3, IL6, NT5E, MYB, TSPYL1, RSPH4A, ENPP1, PEX3, GPNMB, POPDC1, RNASET2, DSE, LPA, SNX14, COL10A1, RSPH3, HNRNPA2B1, IQCE, IYD, SEC63, SYNE1, CARD11, ESR1, TBP, LAMA2, STX11, KLHL7, ELOVL4, PLAGL1, EPM2A, PMS2, CRPPA, SOD2, NDUFAF4
Column: 12967_2024_5468_MOESM1_ESM.xlsx-Sheet1-Unnamed_13

Genes (99): SLC25A13, FOXP2, FKBP14, PNPLA8, MAGI2, EPHB4, CAMK2B, ELN, SLC26A5, BMPER, TBX20, CHCHD2, AP1S1, PCLO, ABCB1, GATAD1, AKAP9, STAG3, PEX1, IKZF1, TAS2R16, EGFR, PON1, NPC1L1, DDC, CCM2, BLVRA, CFTR, SAMD9L, COG5, HOXA11, DLX5, CD36, SLC26A3, POU6F2, AASS, POR, SEMA3E, ABCB4, SGCE, HGF, TFR2, CAV1, FEZF1, RELN, TSPAN12, ANLN, SERPINE1, PTPN12, SFRP4, RP9, GHRHR, DLD, HOXA13, PKD1L1, TAF6, GUSB, SEMA3A, HIP1, CYP3A5, AUTS2, PGAM2, SAMD9, KCTD7, ADAM22, POT1, COL1A2, SBDS, ARPC1B, AP4M1, PPP1R3A, KRIT1, ADCY1, HOXA2, MDH2, CDK13, MET, AQP1, SLC26A4, GLI3, ASNS, NCF1, PON2, CDK6, ASL, AEBP1, PLOD3, LAMB1, HSPB1, ZP3, OGDH, EPO, GCK, NPSR1, CALCR, ACHE, YWHAG, BBS9, PSPH
Column: 12967_2024_5468_MOESM1_ESM.xlsx-Sheet1-Unnamed_14

Genes (99): ASAH1, NOBOX, ESCO2, ATP6V1B2, STAR, RP1, FGF20, PLAG1, TPK1, SOX17, DDHD2, ADAM9, XRCC2, NAT2, HR, GATA4, CTSB, MFHAS1, MNX1, TEX15, DLC1, PRKAG2, PDGFRL, SNAI2, ATP6V0A4, FGFR1, KEL, TBXAS1, LMBR1, MCPH1, LZTS1, HGSNAT, SLC20A2, DYNC2I1, GSR, IKBKB, GTF2E2, TAS2R38, OPN1SW, FGF17, ADRB3, NEFL, EPHX2, ANK1, MCM4, MSR1, NUP205, TUSC3, PRKDC, WRN, TNFRSF10B, VPS37A, NKX2-6, TNPO3, PRSS1, KCNH2, ARHGEF10, CSPP1, IRF5, PAX4, CDK5, AKR1D1, BLK, RNF170, DNAJB6, CA8, ERLIN2, BRAF, GNRH1, SLC39A14, BMP1, RB1CC1, CNTNAP2, CHRNA2, ASPH, NOS3, SHH, CLN8, PLAT, BPNT2, RBM28, RP1L1, FLNC, CLCN1, ASB10, SMO, IMPDH1, SFTPC, CHD7, CYP7B1, EZH2, THAP1, BPGM, AGK, NRG1, TTPA, LPL, LEP, EXTL3
Column: 12967_2024_5468_MOESM1_ESM.xlsx-Sheet1-Unnamed_15

Genes (99): GPAA1, GLIS3, SMARCA2, DNAAF11, TAF2, TRPS1, B4GALT1, MYC, SPAG1, SIGMAR1, AQP3, OPLAH, FREM1, CFAP418, CYC1, MPDZ, APTX, IL11RA, DNAI1, JAK2, RAD54B, NDUFB9, RECQL4, EXT1, PIGO, ZFAT, TNFRSF11B, NPR2, PLAA, FANCG, DGAT1, EYA1, GNE, IFT74, VCP, GRHL2, RAD21, AQP7, GDF6, TYRP1, DPYS, TPM2, VLDLR, COLEC10, PUF60, CYP11B2, TMEM67, KCNQ3, TRHR, GLDC, NBN, RIGI, DOCK8, CNGB3, CTHRC1, JPH1, ZFPM2, SLC39A4, KCNV2, SLC1A1, OTUD6B, POP1, PTDSS1, KCNK9, GDAP1, SACK1H, NDRG1, SLC25A32, TMEM70, RUSC2, GPIHBP1, GALT, NSMCE2, GBA2, SLURP1, PAX5, PEX2, C9orf72, TRPA1, RRM2B, TG, VPS13B, MAFA, TOPORS, CDKN2A, RNF139, UQCRB, MTAP, ZFHX4, KANK1, IMPA1, CA2, FZD6, TEK, SLC30A8, PDP1, TRAPPC9, CPA6, CYP11B1
Column: 12967_2024_5468_MOESM1_ESM.xlsx-Sheet1-Unnamed_16

Genes (98): DBH, HSD17B3, TMC1, CDK5RAP2, ROR2, COL27A1, CEL, NOTCH1, XPA, IARS1, ADAMTS13, GFI1B, TAL2, MAN1B1, GNAQ, CRAT, HNRNPK, CRB2, ALAD, PRPF4, ALDOB, SARDH, ABO, ANKS6, PMPCA, ASPN, FOXE1, DPM2, SLC27A4, ABL1, GRHPR, DOLK, SOHLH1, ENG, STXBP1, ASS1, NR5A1, KCNT1, SETX, LRRC8A, TRPM6, AUH, PRKACG, GABBR2, LHX3, FANCC, SECISBP2, AK1, PTCH1, VPS13A, GALNT12, NANS, EXOSC2, TRIM32, CEP78, TOR1A, GSN, ALG2, TMEM38B, BAAT, FBP1, SPTLC1, SET, PRDM12, TSC1, GLE1, BHLHE40, LAMC3, NR4A3, LMX1B, PSAT1, NTRK2, TNC, EXOSC3, DNM1, COQ4, AGPAT2, INVS, TJP2, BICD2, ADAMTSL2, SURF1, ABCA1, TDRD7, C5, CARD9, COL5A1, SPTAN1, ISCA1, LRSAM1, TGFBR1, INPP5E, POMT1, MUSK, NUP214, DYNC2I2, FKTN, FXN
Column: 12967_2024_5468_MOESM1_ESM.xlsx-Sheet1-Unnamed_17

Genes (100): CYP26C1, CYP2C19, EHMT1, LIPA, MRPS16, KCNMA1, PRF1, SFTPA2, PAPSS2, PLAU, RPS24, RAB18, ANK3, SLC34A3, PSAP, CACNB2, BMPR1A, COL13A1, PRKG1, PLCE1, SLC18A3, CUBN, ZNF365, MTPAP, ANXA11, LIPN, RET, VCL, PTF1A, YME1L1, CHST3, MINPP1, HK1, DCLRE1C, ERCC6, LGI1, DNAJC12, GATA3, ATAD1, MYPN, TFAM, NODAL, GRIN1, CTNNA3, FRMD4A, AKR1C4, RBP4, MBL2, PCDH15, MLLT10, PCBD1, FAS, MYO3A, ANKRD26, PTEN, IL2RA, LDB3, MAT1A, EGR2, DHTKD1, CACNA1B, ZEB1, ADK, VIM, ODAD2, ASCC1, GDF2, OPTN, PDSS1, NEUROG3, RGR, DNA2, CEP55, CXCL12, STOX1, SLC16A12, KLF6, ACTA2, SLC29A3, PHYH, GLUD1, CHAT, CDHR1, AKR1C2, ALOX5, CDH23, MSMB, ATOH7, BMS1, PDE6C, ZMYND11, HELLS, KIF11, SGPL1, WAC, RBP3, POLR3A, ITGA8, BICC1, MAP3K8
Column: 12967_2024_5468_MOESM1_ESM.xlsx-Sheet1-Unnamed_18

Genes (100): OAT, PTH, NT5C2, AMPD3, KCNJ11, INS, DENND5A, IFITM5, PGAP2, HABP2, COX15, TALDO1, TPP1, CD151, HBG2, WDR11, TNNI2, ABCC2, RRAS2, EMX2, HTRA1, ADRB1, CTSD, CYP17A1, PDZD7, CHUK, UROS, LMO1, HPS6, TH, MXI1, HRAS, ABCC8, TEAD1, COL17A1, DRD4, CDKN1C, ARMS2, DCHS1, IFITM3, SFXN4, FAR1, MUC5B, SMPD1, VAX1, TCTN3, IGF2, CYP2R1, SLC67A1, SMC3, CWF19L1, STIM1, CPN1, RBM20, HPSE2, NFKB2, PNLIP, PAX2, ADD3, SLC18A2, NKX6-2, FGFR2, KCNQ1, ZFYVE27, ERLIN1, SYCE1, KCNK18, BAG3, SBF2, BLNK, CD81, OTOG, CYP2C9, PITX3, IRF7, PNPLA2, GOT1, FGF8, ACADSB, TUB, MMP21, TNNT3, ALDH18A1, DEAF1, TCF7L2, CYP2C8, CNNM2, ECHS1, SHOC2, USH1C, EBF3, NANOS1, HBB, HBG1, SLC25A22, HBD, EPS8L2, ENTPD1, SUFU, HPS1
Column: 12967_2024_5468_MOESM1_ESM.xlsx-Sheet1-Unnamed_19

Genes (99): SLC39A13, CLCF1, LRP5, MS4A2, PYGM, SLC1A2, TCIRG1, PACS1, BSCL2, ROM1, CABP2, SPTBN2, LRTOMT, PC, BBS1, FAM111A, EXT2, NUMA1, COX8A, SLC22A12, PTPRJ, CCND1, NDUFS3, CD59, LRP4, ANO3, LGR4, PDHX, ACP2, MEN1, SHANK2, MS4A1, GANAB, CAPN1, CD82, MYBPC3, AIP, MAPK8IP1, FOLR1, FANCF, CLP1, TRIM44, LDHA, KLC2, SLC6A5, FADD, SCYL1, INPPL1, RAG2, DHCR7, BANF1, PAX6, EFEMP2, ZP1, PEX16, BEST1, NDUFS8, SERPING1, CABP4, UNC93B1, CSRP3, GAL, LTBP3, FERMT3, ANO5, ZNF408, TMEM138, CAT, KCNC1, CPT1A, RNASEH2C, B3GAT3, CTNND1, FIBP, NDUFV1, ALX4, CTSF, F2, RASGRP2, CD44, HPS5, DDB2, TMEM216, TPCN2, IGHMBP2, RAPSN, FGF3, WT1, FSHB, CATSPER1, FTH1, RAG1, ACTN3, FAM111B, SDHAF2, ELP4, SLC35C1, ATL3, LMO2
Column: 12967_2024_5468_MOESM1_ESM.xlsx-Sheet1-Unnamed_20

Paper: PMC11234535 (part 1 of 2)
